Paper: PMC3470785 (part 16 of 18)
Gene lists read by software from the paper's tables and supplementary files (Rummagene). Names were converted to human gene symbols, whatever the organism studied; row order is not kept.

Column: NIHMS377161-supplement-3.pdf-493-ESR1
Genes (38): ATXN10, BUB1B, CABP7, CDCA7L, DXO, ESRP2, EYA4, FAM110A, FAM91A1, FRMD6, GAA, GATA4, GLP2R, GOLM1, GPR55, HAAO, HRH2, IRF1, KRT75, MRPL20, NCAM1, NFIA, NSA2, P3H2, PDE5A, POLB, PPM1M, PSCA, RAB9B, RACK1, RPUSD4, SEC13, SPP1, TM7SF2, TSC2, TSEN15, TYROBP, WDR33

Column: NIHMS377161-supplement-3.pdf-494-POU3F3
Genes (36): ADAM17, APC, CALM1, CAPS2, CATSPER3, CFAP100, CLEC11A, CPSF1, CYP26C1, DDX39A, DEFB118, DEFB126, EIF4G2, EZR, FKRP, FRZB, GPRC5B, KNL1, KRT8, LAIR1, LHX3, LONP2, NANP, NIPSNAP1, NLRP10, NUMB, OVOL1, PABPC1, PDLIM5, RGS2, SAT1, STIM2, TAF1C, WDR1, YPEL1, ZNF524

Column: NIHMS377161-supplement-3.pdf-495-CRH
Genes (37): ABHD1, APBA3, BSCL2, CENPQ, EDN2, ETFB, EYA4, FBP2, HMGN2, HPS1, IFT122, IGF2, IL1R2, KLHL1, KRTAP4-2, LLGL2, LRFN4, MAB21L2, NDUFS7, OSBPL5, PCDH8, PDLIM1, PDZRN4, PHACTR3, PLCG2, PNN, POFUT3, PPBP, PRSS38, RB1, RBFA, SLC2A1, SLC35E3, ST8SIA2, TP53I3, VPS37B, ZP3

Column: NIHMS377161-supplement-3.pdf-496-TNFAIP2
Genes (34): ALKBH1, APEH, ARHGEF2, ARV1, ASCL2, ASPHD1, BFSP2, CAMK2D, CGB1, EBPL, EDN1, FAM43B, FGF10, FNDC4, GNPNAT1, HSD17B2, IRAK3, JAK2, KCNH4, KLF11, KLHL6, MIF, MSI1, NCKIPSD, NSMCE2, PRAF2, PRKAG3, RAB20, RCN2, SLC30A7, SP8, SQSTM1, TMEM61, ZNF496

Column: NIHMS377161-supplement-3.pdf-497-NR5A2
Genes (35): ABCB8, ANXA9, CAMSAP1, CKM, CLDN11, CLPB, CX3CL1, CYP1A1, DNAJC9, EML2, ESM1, EXOC4, INSIG1, IRAK4, ITGA4, IYD, KLHL6, LDHA, LRRC17, MED27, MNX1, MRPL42, MSRB3, RBM10, RHOQ, SEC14L4, SLC16A8, SMPD1, STBD1, SUCO, TCEAL8, TMEM186, TMEM254, TSPAN7, VPS25

Column: NIHMS377161-supplement-3.pdf-498-NARG1L
Genes (37): ARG2, ARL8B, BNIP2, C1QTNF5, CABP4, CCT8, CLTRN, COL15A1, GALNT5, GLUL, HEXB, ISCU, ITGAE, KRT28, LRCH4, MAP2K1, MAP7, MFN1, MRPL22, MTIF2, NACA, RASL10B, SCCPDH, SCHIP1, SLC50A1, SNX24, TAF1A, TFF3, THAP12, TIMM23, TKT, TMEM94, TTC5, TWIST1, UBE4A, VENTX, WFDC12

Column: NIHMS377161-supplement-3.pdf-499-ARHGAP22
Genes (38): AGTR1, ARHGAP5, ARHGEF3, C20orf144, CDCA5, CHFR, COL23A1, CRABP1, CRLF3, CYFIP2, EDA, EEF1G, ELP6, EMILIN1, GIP, GOLGB1, H2AC8, IKBKE, KLHL1, KLHL5, LILRA4, LTB4R, MAGI2, MGMT, MID2, MMP25, OR2L13, PCDHA9, PDLIM4, PPP4R2, PTPN14, SACK1C, SLAMF1, SORBS2, SPATC1, SUCO, TERB2, TIMM13

Column: NIHMS377161-supplement-3.pdf-500-HPSE2
Genes (36): ABAT, APOBEC4, ARMC1, B3GNT8, CCL1, CCNA2, CEACAM19, CENPN, COBLL1, EME1, GNAS, GPHA2, GTSF1, HHIPL2, HOXC13, KIF20B, LRFN3, MIF4GD, MSX1, PCDH15, PLSCR1, PROM1, RAB6B, RAP2B, RNF10, RPS18, S1PR4, SERPINE1, SLC5A5, TNC, TRPM3, TSPEAR, UCN3, WIPI2, ZDHHC11, ZPR1

Column: NIHMS377161-supplement-3.pdf-501-LMCD1
Genes (37): ABCC3, ADA, ADRA2B, AFP, ARPC3, ATR, C6orf89, CA9, CCDC74B, CMPK1, CNST, DDX31, ESR1, EXO1, FSHR, GAS2L1, HBD, MYEF2, NRF1, OLFML3, PDE6G, PF4V1, POPDC1, PREP, PRXL2A, SAMD4A, SLC6A5, SLC7A3, SNUPN, TECR, TLE5, TRIM25, UHRF2, UTS2, WNK1, WNK2, XAGE3

Column: NIHMS377161-supplement-3.pdf-502-ERBB4
Genes (38): AKR1D1, ALPL, BRI3, C19orf12, CAMKMT, CCDC3, CCL4, CD59, CDX4, CEACAM1, CFAP298, CLEC12B, CTTNBP2NL, DNAJB7, DNAJC11, EMSY, FOSB, GIMAP2, GLA, GRB10, INHBE, LAGE3, LAMA2, LEFTY2, LILRB5, LPXN, MAGEE2, MAP3K6, MLF2, NUMB, PEX10, RPL35, RPS3A, SUN2, SYNE2, TOMM70, ZFPM1, ZNF14

Column: NIHMS377161-supplement-3.pdf-503-GPAA1
Genes (36): ACD, APOC3, AQP10, CNPY3, COG8, CSNK1G3, CSNK2A1, ERICH1, FADS3, FAM217B, FZD9, HNRNPH3, HPR, KCNJ4, KCNS3, KREMEN2, LCE3D, MMP21, PHACTR3, PHF2, PRG2, PSMB6, PSTPIP2, RECQL, RETN, SHF, STK3, TAF5, TM4SF20, TM7SF3, TMPRSS11F, TP53BP2, TRIM25, TRMT10A, USP33, VAX2

Column: NIHMS377161-supplement-3.pdf-504-THBS4
Genes (37): ABTB2, ARHGEF6, CDH1, CPT1C, CTBP1, CYB5R3, DCXR, DDX17, FAM167A, FBXO39, FYRD1, GMEB2, JUNB, KAT6B, KCNQ1, LRRFIP1, LTBP2, MAGI3, MASP1, MATN4, MELTF, MLX, MSI2, NADSYN1, PEX14, POR, SLC5A8, SSBP2, SSU72, STAT3, TMEM8B, TRAF7, USP38, USP6NL, WDR37, ZMYND12, ZNF264

Column: NIHMS377161-supplement-3.pdf-505-NBR2
Genes (39): ARNT2, ASNSD1, CD226, CDCP2, CIB2, CNTD1, COL3A1, CYLD, DPYS, EFEMP1, ENPEP, FSD1, G3BP1, GPR155, GPX2, HORMAD1, ITPR2, KCNA5, MAN2B1, MGMT, MKRN3, NEU4, NINJ2, OLFML2A, OXA1L, PGAM5, PHLDA3, POLR2K, PPRC1, PROM2, PTCRA, RAB3D, RLN1, SHCBP1, SMPD1, SNAPC4, STAT6, TMTC1, VPS33B

Column: NIHMS377161-supplement-3.pdf-506-IGF2AS
Genes (37): ADAMTS18, BET1, C3orf62, CARTPT, CD47, CDC14B, CEMIP, CTSK, DHRS4L2, DNAJB9, FADD, FBN3, GATA5, GPR62, GSC, IGBP1, ITGA6, KLC2, LIMD2, MBP, MLX, MRE11, MRGPRX3, NEU2, NUDT6, PHKA1, PPOX, PRSS27, PTPRCAP, RIPK3, SEC31B, SERPINB5, SLC6A13, SMPD2, STARD8, TIGIT, TMEM59

Column: NIHMS377161-supplement-3.pdf-507-PRSS7
Genes (40): APBA2, APIP, ARL1, ASL, B4GALNT2, CCIN, CHRNA7, CPNE8, CTRC, DHFR2, DNPEP, GARNL3, GJC2, GOLT1A, HBEGF, KRT76, LHFPL1, LRBA, LUZP4, NR1D2, OR12D3, P4HTM, PIP5K1A, PRPS2, PTEN, REPS2, RNF25, RPS27, RPS27A, S100A1, SANBR, SH2D2A, SLC39A6, SLURP1, SPTB, TCP10L, TM9SF2, TRIM58, ZNF7, ZSCAN31

Column: NIHMS377161-supplement-3.pdf-508-OAS2
Genes (38): AMPD2, AR, ARHGAP32, ATP6V1D, CACHD1, CDH26, CIMAP2, CRYBA2, DMPK, ECI1, EFTUD2, ELOA2, GLS2, HLA-A, HTR1D, IFRD1, KCNB2, KIF20B, LETM2, LRRC32, MANEA, MNX1, MRPL45, MSX1, OPN5, OVOL1, PAX1, PEG3, PHB1, PKIB, PPT1, PRIMA1, RFC4, SLX9, SYN3, VASH1, ZMYM2, ZMYND10

Column: NIHMS377161-supplement-3.pdf-509-P4HA1
Genes (37): BBOX1, CDKN1C, CIDEA, CLDN11, CLDND1, CNKSR3, COX7C, CPM, CWF19L1, DUSP5, ENC1, FHIP1B, FNDC5, GAP43, GAPDH, KCNS3, KDM3A, KMT2C, MMP9, MTMR4, MTMR9, OSER1, PCYT1B, PDGFC, PIGR, PXT1, SCD5, SLC6A12, TAPBPL, TEX15, TFCP2, TIAM2, TNIP3, TRIM33, VHL, VPS72, ZMAT2

Column: NIHMS377161-supplement-3.pdf-510-TMEM71
Genes (39): AJAP1, ART4, CARMIL1, CCDC24, CCN6, CDH17, CDK13, CFD, DIDO1, ENOX2, ENPP3, EPB41L1, FIGN, GCM1, GON4L, HERC3, HSD11B2, HYDIN, JDP2, KANK3, KAT6A, LMNB1, MAST1, MEP1A, MUCL3, NHEJ1, PDRG1, PEAK3, PMVK, POLR2F, RFX6, SEC22C, SLC2A3, TENT2, TXK, USP48, USP49, XYLB, ZNRF1

Column: NIHMS377161-supplement-3.pdf-511-BAI1
Genes (39): BIN2, CALN1, CD93, CDCA8, CNPPD1, DALRD3, EXOC7, GLMN, H4C4, IFNA14, LMLN, MKNK2, MRPS2, MSMB, MYBBP1A, NFRKB, NFX1, NOS1, NRIP1, PAK2, PIK3CD, PPP1R3C, RPL18A, RPS15A, SCP2D1, SHOC2, SLC67A1, SNCG, SPATA25, SS18L2, TBC1D23, TMEM185A, TNK2, TUBGCP6, USP10, ZNF544, ZNF91, ZRANB2, ZSCAN29

Column: NIHMS377161-supplement-3.pdf-512-TGFBI
Genes (38): AGR3, AIFM1, ALAS2, ASB16, BRAF, CD58, CHRNB2, CLEC3A, CLEC3B, COXFA4, CRYGN, DAP, DDA1, DDB1, DPM3, EED, EN2, GJD2, HMOX2, IMMT, LCE1E, LYZL4, MORC4, MRPS24, MTBP, NBL1, NUDT1, PCYT2, PDE4DIP, PPP4R2, SCEL, SLC22A8, SUMO3, SYNGR1, TASP1, TCIRG1, TM4SF5, TOR1B

Column: NIHMS377161-supplement-3.pdf-513-LSMD1
Genes (36): ALG13, APOD, CHCHD2, DBI, DCX, DSP, EHD4, ELL2, ERAL1, ESYT3, GATA4, GLRA3, GNG8, GPR119, HECW1, HLTF, KCNH1, KLHL28, MCAM, MMRN1, MRPS14, OSCAR, PAK1, PARP8, PELI2, PRPS1, PRSS21, RECQL4, SIRT4, SRM, TNFSF11, TP53TG3, TRIM35, TRPC4, TXLNA, TXNRD1

Column: NIHMS377161-supplement-3.pdf-514-ATOX1
Genes (37): AFG2B, ATP7A, CALML5, CCL2, CEACAM6, CES2, CHERP, COG6, EGR4, FLRT1, GDF2, GLIS1, GPN1, ITGB6, LANCL1, LRP5, LRRC4, MEIS3, MX2, MYF5, MYOM2, PEX12, PNMA5, POLD2, PRKCZ, RHEB, RXYLT1, SARDH, SIRT4, SKAP2, SMARCA2, SNIP1, SNORC, SPP2, STK25, WNT7B, ZNF266

Column: NIHMS377161-supplement-3.pdf-515-HIST1H2BE
Genes (36): BPHL, CLEC4F, CPS1, EDN3, EMC9, FHIP2B, FMO4, GJB3, INSM2, ITGA1, LONRF3, MAD1L1, MAPK9, MATN3, MERTK, NGF, PABIR1, PEX5L, PIEZO2, POU2F1, PTPRC, RACGAP1, ROS1, RRH, SAMD14, SELENON, TEC, TLE6, TMED3, TRAF1, TSSK3, USP54, WDR5B, ZC3H18, ZNF207, ZNF350

Column: NIHMS377161-supplement-3.pdf-516-MBTPS2
Genes (40): ACP5, ADGRB1, AGR2, ANGPTL7, ATP5ME, BRWD1, C1QBP, CDKN1A, COMMD3, CSF2RB, DKK4, E2F2, ELOVL5, EVC, GLG1, GPM6B, GUF1, IDH3A, KANK2, KRT31, LRRC14, LRRC8E, MYEF2, NDUFAF6, P4HTM, PCTP, PHC2, PIN4, PRSS12, PSKH1, RAP1B, SEC23IP, SLC34A2, SOX17, TXNL4B, TXNRD1, VRTN, ZDHHC4, ZNF335, ZWINT

Column: NIHMS377161-supplement-3.pdf-517-PROM1
Genes (37): BCAM, CANT1, CHFR, CLGN, CLIC2, COQ8A, DOCK2, ETFA, GAL3ST3, GPD1L, GPRASP1, GSPT2, H2BC3, KLK6, MAL, MASTL, NR2C2, NUCB1, NUP98, OPN1SW, PGAM1, PHLDA2, PI4KA, POU3F1, PRDM15, PRKAR1A, PRKAR2B, RAB34, RCC2, SFPQ, SORBS1, SSTR1, SYF2, TSNARE1, UQCRFS1, VTI1A, WNT11

Column: NIHMS377161-supplement-3.pdf-518-PRR3
Genes (37): ABHD2, CCL25, CLIP2, CTSB, DCC, DRD5, DYRK2, EGR2, EIF3A, ELP5, GREM1, H4C9, HOXC9, IL18RAP, LARP7, LHFPL6, LYRM2, NT5C1A, PEG10, PIN4, PLA2G3, PPIL6, PSMB6, RPF1, RRAS2, SH3BP5, SLC27A3, SLC6A6, TAF1D, THOC6, TMEM47, TMPRSS6, TNFSF9, USH1C, UST, VWA5A, ZBTB46

Column: NIHMS377161-supplement-3.pdf-519-EYA4
Genes (37): AKAP8, APEX1, CCDC80, CCPG1, CD320, CDCA2, CLMN, CYGB, DRD2, EXOSC7, HIRA, HMBS, ITM2C, KCNV2, KIF1A, LCE2D, LIX1L, MAGEL2, MYH6, NDE1, NUDT9, PRDX1, PROK1, RBM26, RGS7, SENP7, SETD6, STAC2, STK17A, TACC2, THRB, TRPS1, TUBA1B, UTP11, YAE1, ZNF276, ZSCAN1

Column: NIHMS377161-supplement-3.pdf-520-RABL4
Genes (37): ACTN1, ACTN2, ALDH1A3, ATP8B2, CALCRL, CAPRIN2, CCR4, CENPA, CLEC4M, DNAJA2, DNAJC7, DUS2, DUSP19, EMX1, F10, GBP4, H1-10, HIC2, IL36RN, LCT, MCHR1, MRAP2, MYBPC3, NAT1, OCRL, PPY, RAB30, RBM10, RSPH3, SEZ6L, SF3B4, SPTSSA, SRM, STAP2, TMEM50A, TOR1A, TSPAN3

Column: NIHMS377161-supplement-3.pdf-521-ZSCAN2
Genes (39): ABI3, AKAP1, ANGPTL3, ART1, B3GLCT, BANF1, C4B, CHRNB4, CREG2, DAPK2, DYRK1A, ECD, EIF2B1, EXPH5, FAM120A, FBXL13, FCHSD2, FKBP10, GALR3, GPR45, IFI16, ISL1, KCNJ6, LLGL2, LRRC8C, LTB4R2, MAFG, NDUFA13, NECTIN1, OGFR, OR12D2, PEG10, PIP5K1B, PPM1G, RFX3, SLC5A6, TMSB4X, TTC23, XRCC5

Column: NIHMS377161-supplement-3.pdf-522-FTH1
Genes (39): ACOT11, ADRM1, AIF1, ANKLE1, BATF3, CADPS, CASP9, CD2AP, CDC37, CHFR, CSF3, CTH, GGA1, GRK6, H1-2, H3-4, IDUA, KCTD4, LAP3, LCE1B, MANBAL, MBIP, MSH4, NKX3-1, NMT1, NOVA2, NUDT14, POLR2C, PSD4, RFLNA, RFT1, RXFP2, SGSM3, SHROOM1, SNN, TMEM9, TNP2, TRIM35, TRPC4

Column: NIHMS377161-supplement-3.pdf-523-HOXB4
Genes (36): BCAN, CHN2, CRIPT, CSPG4, CTSE, DAG1, DNALI1, ELK4, EMC7, EMP2, FAM9B, HAPLN4, HIPK4, HOXC4, ICAM4, IL11RA, ITLN1, KLRD1, MLEC, NAALAD2, NEK6, NKX3-1, NOVA2, PPME1, PROP1, PSMD3, PTEN, PTK6, RAD51, RUNDC3A, SLC5A10, SS18L2, SYAP1, TEX101, TMEM14B, VGLL1

Column: NIHMS377161-supplement-3.pdf-524-GPX3
Genes (37): ADGRA2, AGA, BEX1, BPIFB4, CABP4, CBFA2T2, CEACAM4, CEACAM5, COL6A2, DZIP1L, FAR2, GNAO1, GPX3, GUK1, HBA2, HLA-G, IFT80, KRT85, LPAR6, LRRC61, MEFV, MOCS2, PHTF1, PLA2G15, PLCG2, PLXNA3, PTCH1, RBBP8, RIOK3, RNF213, SMC1A, SOX8, ST6GALNAC2, TMEM129, TSPAN7, UBAP2, USP31

Column: NIHMS377161-supplement-3.pdf-525-STXBP2
Genes (32): ABCA1, ADRA1B, ADRA2B, BMPR2, CCNI, CD80, CHD6, CLEC10A, CLIC5, COPG2, DEK, FAM3B, FIBP, FUT5, FZD2, GALNT7, HOXB4, LIPG, LRP5, MCF2, MED16, PFKFB3, PTEN, RASSF1, RBL1, SLC11A2, SSTR2, STK11, SUOX, TOMM40, UQCRH, ZNF410

Column: NIHMS377161-supplement-3.pdf-526-WDR69
Genes (39): ADGRA1, ADORA2A, AOC3, BAG1, BCL2, BICD1, CD40, CPT1C, DCST2, DDAH1, DKKL1, DYNC1LI2, ECSIT, ESYT1, FBXO33, FZD4, GMFB, HOXD10, KIAA1191, MTHFD1L, NFX1, NNAT, PAM, PHIP, PLEKHA6, PNKD, POU2F2, RNF220, SCUBE3, SLC5A4, STX17, SYTL1, TGM3, TLR9, TMEM106B, TMSB10, XYLT1, ZNF280A, ZNF550

Column: NIHMS377161-supplement-3.pdf-527-DAPP1
Genes (35): ABCB5, ACADVL, ACSM3, ALDH3B2, ANXA6, APC, ARFIP1, ARL4C, ARMC12, CCL20, CD300LF, CORO2A, CRX, DNMT3A, EXOC3L2, FBXL4, FFAR3, GNAS, HACL1, HTN1, IPPK, LRRTM1, NPBWR2, PAXBP1, PLEKHA8, PMP2, SH2B3, SLC17A4, SLC22A13, TEAD4, THY1, TMCO4, TUT1, UBE2M, ZNF135

Column: NIHMS377161-supplement-3.pdf-528-MAP3K11
Genes (39): ABCA8, ABHD10, AKAP8, CHCHD4, CLCNKB, COQ7, DCC, EHHADH, GABRP, GARRE1, GLI1, GPATCH3, H2BC9, HAL, HERPUD1, IPO4, KLHL34, LEPR, LSM4, LYLDT1, MYL9, MYOCD, NDUFS3, PCGF3, PDF, PEX3, PRMT8, PTK7, SARNP, SCARB2, SHF, SLC44A2, SYMPK, THBS2, TMEM39B, TRIM33, ZNF148, ZNF354B, ZNF502

Column: NIHMS377161-supplement-3.pdf-529-SGK2
Genes (39): CIART, CLPSL2, CNOT3, CPNE5, CTRB1, DAZAP2, DDX1, DLL3, DPEP3, EMC2, ETFDH, EXOG, FBXO24, FN3K, FUNDC2, GNA12, GORASP2, GPR68, GRK1, GUCA1B, HADH, HRK, INTS12, KHDRBS1, MED12, PLK4, PPP2CA, PSMD5, SLC3A2, SLC9A8, SNAP91, SNRPD3, SOX8, TBK1, TMEM40, TP63, UBE2G1, UFM1, ZC3H7B

Column: NIHMS377161-supplement-3.pdf-530-ZNF137
Genes (38): AIP, ALDH4A1, BNIP3, CCL25, CPA6, CSTF1, CYTH4, DCUN1D4, DHPS, ERVW-1, FAM3D, FZD1, H4C8, LCE2B, LECT2, LMAN2, MRPL50, NEURL2, NOX3, NR1H2, NUP98, OSTM1, PCYT2, PDXK, PIM1, PPP2R2D, PPP4C, RAB28, SACK1F, SMC5, SMG6, STX5, TAS1R2, THBS2, TTC16, ZNF142, ZNF326, ZSCAN31

Column: NIHMS377161-supplement-3.pdf-531-TMEM97
Genes (36): CELF6, CNPPD1, COL9A1, CYBB, DIRAS3, EDEM2, ENOX1, EOGT, GABRA2, GRIK1, HOXD8, KNL1, LTO1, MASP1, MTMR3, MTRR, NOX3, PLA2G12B, POLR2B, POT1, PRKD1, PSMD9, PTHLH, REPIN1, RXYLT1, SEC24B, SH3YL1, STAT2, TCAIM, UBA5, VCY, VPS26A, WDTC1, ZFYVE16, ZNF154, ZNF451

Column: NIHMS377161-supplement-3.pdf-532-PLEKHN1
Genes (38): C1orf115, CAB39, CD68, CRHBP, CXCR4, CZIB, DMD, DPYSL3, ELK1, FAM111B, GPR25, GSPT1, HOXB13, ITGAE, ITPR1, KLK10, LCE4A, NES, OTOR, PAK2, POLR2G, PTP4A1, RBPJL, RPS2, SMNDC1, SNRPN, TAS2R19, TPX2, TRIM38, TRIM41, TSR1, TTC3, UBALD1, VTN, ZCCHC14, ZFYVE26, ZNF561, ZNF570

Column: NIHMS377161-supplement-3.pdf-533-ITGB3BP
Genes (36): AIMP1, AMY1A, APBA2, CABYR, CARD19, CBLN2, CSTPP1, CTTNBP2, CYB561, EPC1, FGF6, FKBP11, GADD45G, GPR78, GSX2, HSD17B6, KDF1, KLB, LRRC1, MACROD1, MGAT1, MID1IP1, MTIF3, MVD, NETO1, NHERF1, PDIA6, PRMT7, SERTAD3, SMC2, SRP68, TBX5, TP73, TPRKB, VAT1, ZNF124

Column: NIHMS377161-supplement-3.pdf-534-C1orf88
Genes (38): ABHD11, ACOT12, ADORA2A, AGBL2, ARFGAP1, ASL, C12orf57, CCDC171, CSTA, ESRP2, GFAP, GFPT2, GNS, GPBP1L1, GPN3, GPR153, GUCY1A2, HBZ, HIPK1, IL6ST, MIEF2, MMGT1, MRAS, MST1, POLE4, PRKN, PSTPIP2, RAD50, RGS11, RNF130, RPL39, SLC52A2, SMCP, TET1, TP53TG3, VSIG2, WNT1, ZNF619

Column: NIHMS377161-supplement-3.pdf-535-PRRG2
Genes (38): AR, BCHE, BCL9, CALY, CAPNS1, CASD1, CATSPERG, CENPH, CINP, CLIP4, CYP8B1, DMRTA1, DNAJB4, ERBIN, FZD6, GLT8D2, GNAS, GPR84, MAPK12, MCTS1, MRPS12, NDUFAB1, NLRP3, PKLR, PPP2R5D, RB1CC1, SLC15A3, SLC34A3, SLIRP, SLX9, SMAD6, TMC7, TMED2, TMEM8B, TPD52L1, TTLL2, VGLL4, ZBED3

Column: NIHMS377161-supplement-3.pdf-536-MYEOV2
Genes (35): ACOX2, ATP5F1B, CCM2, CCR9, CD151, CYP2W1, DHX36, DIPK2B, EXT1, GFOD1, HCN3, KAT5, KBTBD3, KIR2DL1, MSH4, PGLS, PLAT, PNPLA2, POP4, POU3F2, RAB32, RFTN1, RIT2, RNF146, SEMA3B, SLC13A1, SLC13A5, SPSB4, TULP3, UNC80, VPS33B, WFDC8, ZBTB25, ZFYVE26, ZNF197

Column: NIHMS377161-supplement-3.pdf-537-FKBP7
Genes (39): ABCA6, ABCB5, AKR1C2, ARHGEF17, BPGM, C5orf15, CLCC1, CPNE6, CYB5B, DDIT4, ECE1, FAM204A, GBP3, GORAB, HMGN3, IGFBP3, MAP3K7CL, MRGPRX2, MRPL22, MYOC, P2RY1, PARP16, POU2F2, PRICKLE2, PRSS41, PTGR3, RARG, RBMXL2, RSPO1, SEC24B, SLC14A2, SLCO5A1, SULF2, TK1, TNPO3, TUBA1A, UBP1, UTP20, VKORC1

Column: NIHMS377161-supplement-3.pdf-538-KCNF1
Genes (35): ACR, ACSL3, AP1M1, ARL2BP, CAV1, CCNT1, DNAJA3, GIT1, GPX7, INF2, LHX4, LPL, MPDZ, NDUFC1, NPAS4, NUDT16L1, OSBP, PDE1C, PGAP1, RAB27B, RAB6A, REXO4, SCRT2, SLC17A1, SLC8A2, SMPD3, SOCS2, STIMATE, SUPT20H, TAT, TIPARP, TOR2A, TTC22, UBA2, ZNF337

Column: NIHMS377161-supplement-3.pdf-539-MAF1
Genes (34): AGFG2, ANK3, ANKRD36B, ANKRD60, ARL5A, BCL11A, C4B, CDK9, CRYM, CXorf38, FBXL14, FSTL5, G6PC3, GNG10, IFIT5, JDP2, KCNA2, KRT38, MGST3, MX1, NDUFA12, OCM, PDK4, POLR2G, PRKAG1, SWAP70, TAPBPL, TP53, TRPM6, TTC39B, TUT1, UGDH, VENTX, WNT6

Column: NIHMS377161-supplement-3.pdf-540-PROX1
Genes (37): ASAP2, CABS1, CACNA1A, CALCA, CCDC42, CDC37L1, CLCA1, CLEC4C, DHX36, EAF2, EEF1D, ELOA, FGF22, GOLGB1, GPR12, GPR155, GPR31, HSPB8, KCNH1, MARF1, MLXIPL, MS4A2, MXD4, NAP1L3, NBPF3, NLRP8, PADI1, PIP4K2B, PLXNC1, POLG, POLR2B, PRICKLE1, SDC4, TSC22D1, TSPOAP1, TXNDC15, VCF1

Column: NIHMS377161-supplement-3.pdf-541-MT1G
Genes (39): AGAP2, AMY2A, ATP2B4, ATP6V1C2, C8orf34, CBL, CNGA3, CPA2, DDHD1, DEFA3, DOK1, DUSP1, EN1, ENTPD5, FAM114A2, FCGR3A, FHIT, GGA3, GSTP1, GZMH, HIBCH, HMG20A, KCTD17, LMO7, MACF1, NENF, OLFML1, PAIP1, PLA2G2A, RNF7, SCPEP1, SERPINF1, SERTAD4, SLC71A2, SLU7, SMU1, SPDYE1, SRF, SYCP2

Column: NIHMS377161-supplement-3.pdf-542-SEC23B
Genes (34): ART3, ATP10A, CDHR5, CEP162, COA7, DDX6, DSTN, DYNLT2, EFHD2, GCNT1, GPR37L1, GPR45, HLA-DQA2, ID3, LHX6, LONP2, LSM6, MAT2A, MOB3B, MPLKIP, OGFOD1, POLR3C, S100P, SOST, SPIB, SSH3, STK17B, SURF4, TLE2, TRAM2, TRHR, TTK, VRTN, ZSCAN22

Column: NIHMS377161-supplement-3.pdf-543-NF1
Genes (38): ADAM33, AMH, AQP4, CA3, CD53, CDH5, CNTD1, COPS3, FBXL19, FIP1L1, GDF9, GPR83, HACE1, HDAC11, HNRNPU, LCORL, LMAN1L, NNAT, NPR1, OSGIN1, PRODH, RAB37, RETN, RND2, SLC22A16, SLC26A3, SLC35D2, SLC7A6, SOFU1, SOX1, SPA17, SYT1, TASOR, TRAPPC4, UQCRB, VEZF1, ZHX3, ZNF264

Column: NIHMS377161-supplement-3.pdf-544-PTPN6
Genes (39): APOBEC2, ARMCX2, ARSL, ARVCF, BCL7C, DHX38, ENTPD8, FAM241B, FBXO4, GABPB2, GATM, GFI1, GJB6, GLMP, GNB2, GON4L, GPR142, H2AC12, HSF4, IGF1R, KIRREL2, KRTAP21-1, LAMP3, NACC1, NEUROD1, NRP2, RAB5C, RBSN, RPS13, RPS3, TESC, TNFRSF4, TNIP2, TPRKB, TRUB2, UNC5CL, ZIM2, ZNF541, ZNF652

Column: NIHMS377161-supplement-3.pdf-545-PLAGL1
Genes (38): ALDH1B1, ALG12, AMOTL2, ASB8, BICRA, CCDC110, CD151, CHFR, CKB, CNMD, CRYGA, DHODH, DONSON, DSG1, EIF5, FXYD7, GALNT14, GRB14, GTSE1, KRT23, MATR3, MOS, MRPS25, MUC5B, NAPA, NTRK2, OSCP1, PCDH11Y, PDIA6, PIK3CA, PIK3R4, ROPN1L, SLC5A7, SLK, SMPDL3A, TCP11, TENT5B, ZCRB1

Column: NIHMS377161-supplement-3.pdf-546-DMP1
Genes (39): APEX1, ARID1B, ARX, CALHM5, CYFIP1, DPP7, FAN1, FCGR2B, FRMD6, GHSR, GIMAP5, KCTD18, KLRC2, LCN2, LILRB3, MRPS22, NHLH2, OTUD7A, PDIK1L, PSORS1C2, RAB3B, RNF6, SCNN1D, SCYL1, SFRP1, SLC18A1, SLC36A3, SLC44A3, SMPDL3B, SPRY2, SRC, SRMS, TCF15, TGFA, TOLLIP, UBE2F, USP30, VTCN1, ZMYM6

Column: NIHMS377161-supplement-3.pdf-547-TXNL5
Genes (37): ACVR2A, ADAP2, ADRA1A, ANKRD12, ATM, ATN1, BNIP3, C1QB, CADM4, CARS1, CHMP2B, CINP, EEF1A2, FSTL1, FXYD6, GAS7, IGFBP5, IL20RA, JMJD1C, LEFTY2, NAT14, OGA, PARP15, PDGFA, PECAM1, PPEF2, RBBP9, TECR, THAP9, TLR9, TNFRSF21, TPCN2, TSPAN31, TUBB6, UNC13D, YWHAH, ZNF577

Column: NIHMS377161-supplement-3.pdf-548-POU6F1
Genes (37): ALAS1, ALKBH6, BRF1, CACNG5, CARD10, CARMIL1, CCDC71, CCL3, COLGALT1, CRTAM, CST6, DDX42, DIRAS3, EDC3, EGLN2, FMR1NB, FN1, GALNT18, GNRH1, HCAR1, KRT39, LMNB2, LSM6, MAGEA4, NNAT, OR1E2, PDPK1, SEMA4D, SERTAD2, SLC25A51, SLC36A2, STX18, SUPT5H, TBL2, TRIM38, TWIST1, WT1

Column: NIHMS377161-supplement-3.pdf-549-NTN2L
Genes (36): A1BG, ATP5MC2, BMP1, C7orf25, CHRNA5, CNTN1, DAPK1, DCTN3, DGUOK, FAM89B, GATA1, GPALPP1, HELQ, IKBKE, MICOS13, MMRN2, NCOR2, NFASC, NGF, NISCH, PMAIP1, PPP1R16A, PPP2R1B, PVR, RELCH, SLC33A1, SNRPN, TAMALIN, THBS1, TIMELESS, TIMP3, TRIM54, TSPAN5, WNT1, XAGE5, ZNRD2

Column: NIHMS377161-supplement-3.pdf-550-SLC6A4
Genes (38): C1RL, CCNI, CDC7, CHEK2, CHRAC1, CLCN2, CSMD1, DBN1, DYRK2, EPHA3, FADD, GSPT2, H6PD, HTR6, ITGA1, MAN2A1, MLANA, MPL, MRPS2, MSX1, MYRF, NABP2, NECTIN4, NKRF, OR10H1, P4HA2, PSMA6, RGS4, RSL1D1, SAA4, SEC22A, SOX6, SPART, SYT2, TP53I11, TUBA1C, ZNF512, ZNF660

Column: NIHMS377161-supplement-3.pdf-551-TMED4
Genes (38): AGT, AKT3, ALKBH3, APTX, CBS, CCN4, CLN3, DCAF12, DTNA, DUSP10, EDC3, FAM13C, GCLM, GGT6, GPR27, H2AC4, INHBE, KCNJ12, KCNMB1, KRTAP11-1, LHX1, MMP13, MRPL12, MT3, NR1D1, PDE2A, PEG10, POLR2J2, RNF41, RPS11, SEC22C, SLC25A11, SSRP1, STK39, SYT6, TMEM121, ZNF329, ZNF85

Column: NIHMS377161-supplement-3.pdf-552-SMC4L1
Genes (36): ADCY6, ATAD2, CAMK2N2, CDH2, CHRNA3, COTL1, CRMP1, CXCL6, DPH3, EGLN2, EPB42, FEN1, FLT3LG, GABRA6, HMGCS2, HOXC11, HSP90B1, MAP3K4, MTRF1, NDOR1, NR0B1, NTN3, OPRM1, PDZD2, POLR2A, PRB4, PTPN11, SALL1, SH2D4A, SMAP1, SNRPN, SNX8, SPINK2, YPEL4, ZFAND4, ZNG1B

Column: NIHMS377161-supplement-3.pdf-553-CNDP1
Genes (37): ABHD8, ADAM10, AKNAD1, ANG, ARSD, ATMIN, BAP1, BMX, CCDC3, CDC25C, CEP15, CGREF1, CHIC2, CITED4, CSTF1, DDR2, ETHE1, EYA3, IMPACT, KREMEN2, NACC2, NHLRC1, PCYT1B, PDGFRA, PIN1, PRSS21, PSMB4, PTPN4, REEP6, RUNX3, SLC12A5, SNRPA1, SPAM1, SPTA1, SRXN1, U2AF1, ZCCHC7

Column: NIHMS377161-supplement-3.pdf-554-PERP
Genes (39): AGFG1, ALDH3A2, ANXA4, ASS1, ATP10D, BHLHE22, BIVM, BPIFB1, CBLC, CDK2, CEPT1, CLK4, COL5A2, COX10, COX6B1, CPLX2, DIRAS1, ERBB2, FOXB1, FSD1L, GGT1, GM2A, HELQ, HSPA4, LMO7, MVP, NFYA, NVL, OTUD6A, PCDH1, ROCK1, TMEFF1, TNFRSF10D, TRIM49, UBL3, VHL, YY1, ZBP1, ZBTB11

Column: NIHMS377161-supplement-3.pdf-555-C15orf44
Genes (37): AAMDC, ATP10A, BTN2A1, C7orf25, CACNA1S, DAO, DBF4, DDX50, DNTTIP2, FBXL13, FOXD3, GPM6A, GPR135, HDHD5, HPCAL4, HPS3, IDE, IL36R, KRT10, MTUS1, NCOR2, PHOSPHO1, PLEKHG5, RBM39, RMI1, RNF133, RPL31, SIRT2, TCEANC2, TFPI2, TRIM13, TRPC5, TRRAP, UBQLN4, ULK2, UPK1A, YWHAB

Column: NIHMS377161-supplement-3.pdf-556-FLJ13149
Genes (40): ANAPC4, BCL2L10, CCNJ, CD82, CDH1, CHRD, CLMP, CLXN, CRYGN, DUSP7, FABP6, FDFT1, FMO5, GJC2, GPR34, HAUS1, HIVEP2, HSD17B11, ITFG2, LONRF1, LOX, MBD2, MPP1, PLCG1, PLPBP, RASSF5, RPS6KA4, SCGB2A2, SCRN3, SLC67A1, SPG11, STEEP1, TINAGL1, TMEM119, TYW2, UPK1B, WBP11, WDR33, YPEL5, ZNF214

Column: NIHMS377161-supplement-3.pdf-557-COPS2
Genes (39): ADGRE1, ARHGEF39, BTG4, CASP7, CASP8, CBX2, CD4, CNN2, DGKA, DIRAS3, DPY19L3, EPSTI1, GJB7, GNAS, GUCY2F, ICAM1, ILKAP, IREB2, ITGBL1, MAPK15, MARF1, NID1, NID2, OPN1LW, PITX3, PURB, QRSL1, RHOA, RPL7L1, SCG3, SERTAD1, SMIM19, SSBP2, SSR4, TMEM217, TOGARAM1, TPRG1, TXLNG, ZNF596

Column: NIHMS377161-supplement-3.pdf-558-CX3CR1
Genes (35): APOBEC3A, ARTN, ATP6V1C1, BCO1, CEP72, CHRM5, CHRNA1, CHST13, COPS7B, DCLK1, ENTREP3, FMC1, FSIP1, GDF3, GPNMB, H3C11, IGF2, IQCH, KCND3, MAP2K5, MRGPRF, NPPB, OR10A5, PFKFB2, PROSER1, PRPF38B, RASSF8, REDIC1, SAXO1, SH3GL3, TFRC, TTC1, TUBB1, UROD, ZKSCAN8

Column: NIHMS377161-supplement-3.pdf-559-C3orf32
Genes (39): ACER3, AKT2, B3GAT3, BAG2, BRWD1, CD74, CHRDL2, CKMT2, CLEC4E, COG4, DCAF12L1, FAM193A, GALR3, GNG11, IFITM1, IKBKB, KRT25, MICAL2, MRGPRF, OTUB2, PCNP, PIPOX, PITHD1, PYGL, RPL11, RSF1, SACM1L, SLC10A2, SLIT1, SPATS1, SUN1, SUV39H1, TMEM38A, TSPEAR, TUFM, UNG, UPK3B, WFDC10B, WT1

Column: NIHMS377161-supplement-3.pdf-560-GCS1
Genes (38): AAAS, B4GALT2, BCAS2, BCL2L12, BOD1, BTBD6, CAP2, CST8, DOHH, DPM2, FBLIM1, IFNA4, JPH3, MRGPRX1, MRPL12, NECTIN1, OVGP1, OXGR1, PARP3, PGD, PIGM, POSTN, QTRT1, RBMS2, RPS19, SETD2, SLC25A17, SLC27A5, TCEAL3, TDP2, TMEM88, TP53RK, UBAP2, XPNPEP2, ZDHHC12, ZNF286A, ZNF454, ZNF563

Column: NIHMS377161-supplement-3.pdf-561-STARD4
Genes (39): ALX4, ATXN2L, BRAF, C9orf72, COMMD8, CORO2A, CTRC, DBT, DDX10, ESRRA, FAM167A, FKBP1B, FRMD5, FYN, FZD10, GALP, GPRASP2, HACE1, HAGH, IL1RAPL2, L1CAM, MAGED4, MTARC2, MTRR, NPHS2, P2RY10, PACSIN1, POMGNT2, PRICKLE2, RSBN1, RUSC1, RXRB, SACK1A, SCYL3, SENP1, SLC9A3, TEX10, TNFRSF10D, YIPF1

Column: NIHMS377161-supplement-3.pdf-562-STK35
Genes (39): ABI1, AFF1, ARHGAP24, B4GALT3, BEND7, C16orf54, CBY2, CDC23, CES5A, CSF1, EEF1D, EGFL6, GAB2, GBX2, H3C2, KCNMB4, KLC1, LCE3E, LRRC3, METTL1, NKX2-2, PAGR1, PARD3, PDE7B, PEG10, PEX2, PODN, PRKAG3, PRKDC, PRPF39, RASIP1, REG1A, RPL7, SASS6, SCNN1B, SEMA4C, SLC12A7, UBALD2, VSX1

Column: NIHMS377161-supplement-3.pdf-563-ARMCX1
Genes (39): ACOT8, ACTR1B, ADAM30, AP2S1, AQP3, ASIC1, CBARP, CBX7, CD81, CDKN1C, CDR2, CEACAM19, CRYGC, DCTN4, DEFB105A, DENND2C, DUSP8, FIBCD1, FLRT3, GTF2H4, HOXD12, KRT15, MEIS2, MMP17, NEK10, NFE2, NSUN3, RBM38, SLC16A2, SLC35E1, SLC38A2, SSX2IP, ST8SIA5, TBCA, TCF12, TFPI2, THG1L, XRCC2, YARS1

Column: NIHMS377161-supplement-3.pdf-564-ZNF278
Genes (37): ACTB, ACTG2, AGTPBP1, ARF6, ATP13A4, CDC6, CEACAM3, DAPK2, GABRP, GGTLC2, GLB1, GOPC, LENEP, LHX5, LRATD2, LYNX1, NPB, PBX4, PCSK1, PDXK, PHKB, PIK3CD, PSMC3, RNF113A, RPP38, SREBF1, STK35, SULT1C2, SVIL, TASOR, TCEAL2, TIAL1, TIMM10, TLK2, TTC33, UGT2B28, UTP25

Column: NIHMS377161-supplement-3.pdf-565-KCNE3
Genes (34): ALDH1A3, BAHD1, BTG4, CCNY, CLCN6, COL14A1, DEGS1, DGCR8, DUSP10, ESF1, EXOC8, EYA2, FGF23, FKTN, FURIN, GRK2, IDH3B, KRTAP4-2, LIN37, MAPT, MT1F, NECAP1, PADI4, POLR2A, PPP1R17, PRSS23, RAB3IP, RBM24, RER1, SFRP2, SFXN3, UBL4A, USP32, ZMYND10

Column: NIHMS377161-supplement-3.pdf-566-MANBA
Genes (38): ACTB, APTX, BAIAP2, BCORL1, CALCR, CAMK1, CD70, CDK19, CTSZ, DCC, DCUN1D4, DNAJC18, EPN2, EXOC3, FASN, FBXL4, FSTL3, GPC6, LMTK2, LRRC51, MKRN3, NCOA2, NR1H4, NSG1, OSBPL8, PACSIN1, PRR5, PSG4, PTDSS2, RAD23A, SCYL3, SEMA4C, TAS2R1, TMCO5A, TMPO, TXNRD2, XRCC4, ZNF264

Column: NIHMS377161-supplement-3.pdf-567-ZSWIM1
Genes (37): ABCB7, ASS1, CARTPT, CCSAP, CMTM3, CNR1, DPM1, ESRRG, GRAP, GRK5, IL20, IRF6, KHSRP, KL, LRAT, MAP3K6, MLF2, MME, MS4A12, MYL6B, MYO5A, NEFM, PCBP3, PLOD1, PON2, POU4F3, PQBP1, RAB8B, RAP1A, RENBP, SFXN4, SLC5A11, STK17A, TGM6, TMEM230, TNFRSF13B, USP20

Column: NIHMS377161-supplement-3.pdf-568-EDNRB
Genes (39): ADAM30, ADGRA3, ARHGAP35, ARHGEF2, C3orf18, CDC42EP4, CILP, CRABP1, CSGALNACT1, CYB5R3, CYP3A4, DHX8, EXOSC5, IGSF21, MAN1A1, MCOLN1, PDCD2, PRMT2IP, RAG2, RBM4B, RDH12, RPL22, RPS6KB2, SLC30A8, SNX16, SPATA4, STMN1, STMN2, STN1, SUSD2, SWT1, TBC1D3C, TMEM25, TRIM55, UGT1A6, UGT3A1, VPS26A, ZFP36, ZNF513

Column: NIHMS377161-supplement-3.pdf-569-PRIC285
Genes (40): ALG13, ALPL, CHCHD1, CHRND, CNDP2, DNAJA4, DNM3, DPEP3, DSTYK, EMC9, EVI2A, GRP, GTPBP2, H4C11, IL1RAPL2, INHBB, IP6K2, LINS1, MICAL1, MIIP, MTPN, MYH4, MYL7, OXTR, P3H3, PDE3A, PIGO, PIGP, PIK3R4, PPP1R14D, PSME2, RBP1, RDX, RNF166, SLC27A3, SP6, TBX6, TIMP2, TPST2, TYMS

Column: NIHMS377161-supplement-3.pdf-570-PSD
Genes (35): ATG4D, B3GAT2, BCAP29, BCAT2, CAPN3, CASP8, CD109, CH25H, CHGB, CYP4B1, F11, GCHFR, GNG5, GPR37, GRIA3, HOXA7, KIR3DL3, KLHL9, LCE1F, MBD1, MLH3, NDUFB2, PABPC5, PIWIL2, PLCE1, PYGO1, SOCS2, STK10, TG, TWSG1, WNT9B, XYLT2, ZDHHC16, ZNF263, ZNF287

Column: NIHMS377161-supplement-3.pdf-571-UNQ5810
Genes (39): AP1M1, ASTN1, BCAT2, CALU, CCL22, COL6A2, DMAP1, EDEM1, EFNA2, GPN2, GSTM3, JAGN1, KIF16B, LIAS, LYSMD4, METAP2, MMADHC, MRPS30, NIP7, OSBPL7, PCCA, PCED1A, PLSCR1, POLR2J2, PPP2R5B, PTPN13, SIGLEC7, SLC10A3, SYK, TECR, TFPI, TMEM266, TOMM20L, TOMM34, UBE2L6, UBN1, UGT1A3, URI1, ZNF324

Column: NIHMS377161-supplement-3.pdf-572-RRAGC
Genes (36): ACKR1, AMPD1, BASP1, CAPZB, CCR8, CLSTN1, CPNE8, CSAG3, ELOC, FGF7, FN3KRP, FOXN3, GSE1, HERC1, ID2, IFNGR2, IL7, LST1, MCUR1, MPHOSPH10, NFATC2IP, POLR2G, PPM1A, PRH2, PTPN7, RASSF5, RBAK, RIBC2, S100A16, SBDS, SCD, SH3RF2, SIRT3, TRAPPC10, TUBB2B, WDR75

Column: NIHMS377161-supplement-3.pdf-573-ATF3
Genes (37): ABCB6, ADAM18, ADCY7, ARRDC2, CDKN1C, CFB, CFH, DNAI1, E2F2, EEF1A2, EFNB1, FLVCR2, GBP3, GDPD1, GPRASP1, H4C7, IL7, KCNH4, KRTAP21-2, LGR6, MPPED2, MXD1, NNAT, NUAK1, PCDHGB7, PES1, PPME1, PPP1R12A, RTN4, SLC35B1, SLC43A3, SP100, TAF12, THOC3, TRIM17, UBFD1, XAF1

Column: NIHMS377161-supplement-3.pdf-574-KDELR3
Genes (38): ADGRF4, ARHGEF12, ATP10A, BLCAP, CA8, CBFA2T3, CEND1, CHRNA9, COL13A1, CRISPLD2, GJB7, IFT172, JPH1, KCNN2, KDSR, KLHL36, LARP1, LRAT, MPIG6B, MSS51, MTFR1, MYBPH, MYL5, NAV2, NRL, OSBPL5, PCDHB6, PGAM2, PICK1, POFUT4, PPIF, PSG9, PSTK, PURG, SHMT2, TIPE2, TTPA, VGLL4

Column: NIHMS377161-supplement-3.pdf-575-AFAR3
Genes (39): ACVRL1, ADRM1, ARHGAP15, BFSP1, BMP2K, CCL19, CD24, CHFR, CIMAP1C, CST1, GFOD1, GNL1, HNRNPUL1, INA, JAG1, JRK, KRT5, L3MBTL1, LCOR, LPXN, LRRN4, MKKS, MRPS9, NDUFAF6, OTULINL, PGR, PIGO, PLCB1, PPP3CC, PSMA5, RGS17, RIOX2, RPL37A, SGCB, SLC12A4, SPATA1, TCF19, TMEM222, ZNRF2

Column: NIHMS377161-supplement-3.pdf-576-ZNF688
Genes (35): ADO, ALPP, AP2M1, BCL10, CAMKK1, CATSPER2, CHMP5, CTSZ, ELAVL2, FXN, GATD1, GGH, GGPS1, GPR42, IPO9, KRT32, KRT79, LAT, LOXL3, MAK16, NPTN, PNMA1, PRMT5, PTPRR, SBSN, SEC14L2, SERPINB10, SLC22A9, STK38, TFPI2, TMEM88, UBE3A, ZKSCAN5, ZMYND8, ZNF491

Column: NIHMS377161-supplement-3.pdf-577-GNMT
Genes (38): ADAMTS7, AKAP9, AMY2B, ANKRD46, BUB3, CELSR2, CTNNA2, CYP46A1, EXOSC10, FAM3A, FDXR, GSTM5, H1-3, HDAC1, ITGB1BP2, KRT24, L3HYPDH, LAMC2, LCA5L, LONRF1, LY96, MATCAP2, MSC, NFKB2, PAPSS2, PDLIM2, PLLP, PRKACB, SCN4A, SLC35A2, SLC67A1, SMG7, SPAG4, TNKS2, TRIM59, VXN, WAPL, ZNF514

Column: NIHMS377161-supplement-3.pdf-578-PEX10
Genes (40): ATP5MG, ATRNL1, B3GNT3, BCL2, CA8, CALHM5, CCL15, CIPC, CNOT1, CREG1, DNAH17, DNAI4, DRP2, ELOF1, EPPIN, GPR61, GPRC5D, HIVEP3, KRT222, KRT71, MACROD2, MAGEA1, MCOLN3, MRE11, MYO3A, NCS1, OXER1, PATE2, PLCG1, PRMT8, PSMD3, SCARF2, SMPD3, SRPX, TAFA3, TIMP4, TPGS2, USP16, VAMP8, ZNF467

Column: NIHMS377161-supplement-3.pdf-579-CREB3L3
Genes (38): ARHGEF5, ARRB2, ATPAF1, CEP68, CLRN3, COG1, CYB5R4, DRG2, DUSP12, ELL3, GGCT, H3-3B, HP, IL32, JAML, LAT, LCN1, MAGEC2, MAN1A2, MDM4, NDC1, NUP210, P2RX7, PAQR7, PDE2A, PIP4K2A, PLD2, PRKG1, SERPINB5, SLC26A8, SOX12, SSX5, TMEM259, TRIP13, ZBTB18, ZC3H18, ZFAND5, ZNF333

Column: NIHMS377161-supplement-3.pdf-580-NOMO1
Genes (38): ADGRG7, AQP5, ARPP19, CCL28, CCT6A, CDC14B, CDC7, CFAP418, CHMP2B, CLN8, COX11, CTCF, HNF4A, KLHDC4, LAPTM4A, MALSU1, MIGA1, MMS22L, MRPL9, MTHFS, MYBL2, PPIL6, RAB32, S100A16, SLC41A2, SOAT2, TAF10, TLR10, TMEM42, TSPAN14, TTC19, VPREB3, WFDC1, ZFP28, ZNF112, ZNF530, ZNF592, ZNF671
